Paper: PMC6798429
Source: Rummagene, which extracts columns of genes from supplementary tables. Genes are given as human symbols even where the study used another organism, and not in the table's order.

Column: 40425_2019_737_MOESM3_ESM.docx-0-Gene_Symbol
Caption: Twenty-one key genes involving in the regulation of DNA methylation, including DNA methyltransferase DNMT1, DNMT**3**  Additional file 3: Table S1. Related to Fig. 2A_Key genes involving in the regulation of DNA methylation. (DOCX 16 kb)
Genes (20): SMUG1, DNMT3B, DNMT3A, MBD1, TET3, DNMT1, UNG, UHRF2, MBD4, NTHL1, ZBTB4, UHRF1, TET1, ZBTB38, TET2, TDG, ZBTB33, MBD2, NEIL1, MBD3
